Paper: PMC3929494
Gene lists read by software from the paper's tables and supplementary files (Rummagene). Names were converted to human gene symbols, whatever the organism studied; row order is not kept.

Column: pone.0088896.pdf-4-Nic_vs
Genes (14): GADD45G, DDIT3, PPP1R15A, DUSP1, PLOD1, HSPB1, DNAJB5, BCL6, BTG2, SCG2, PLAT, GADD45A, FOS, SMAD7

Column: pone.0088896.pdf-4-Con_vs
Genes (14): BCL6, PLAT, GADD45A, GADD45G, BTG2, DUSP1, PDLIM1, DNAJB5, HSPB1, FOS, PPP1R15A, ALKBH1, ALOX5AP, SCG2

Column: pone.0088896.pdf-4-Unnamed_5
Genes (14): TP53I11, DNAJB4, RTN4RL1, CHRNB2, DDIT3, CHRNA4, TRIAP1, ATF4, DNAJB1, CIB1, RNF7, RAD23A, PCBP4, NDUFS8

Column: pone.0088896.pdf-4-Unnamed_8
Genes (14): AQP9, GPX3, GAP43, MSRA, SMAD7, RELA, EEF1E1, NDUFA6, TGFB1, ATOX1, SUMO1, ATP23, RPA1, PRDX6

Column: pone.0088896.pdf-4-Unnamed_11
Genes (10): EIF2B2, TNFRSF1A, MAP4K2, TP73, AKR1B1, CDO1, XRCC4, STIP1, UBE2B, MT3
